Source: Rummagene, which extracts columns of genes from supplementary tables. Genes are given as human symbols even where the study used another organism, and not in the table's order.

Genes (6): CD274, CD4, CD69, PTPRC, SIGLEC1, CD8A
Column: CAS-115-59-s006.docx-0-Antibody

Paper: PMC10823272
